Source: Rummagene, which extracts columns of genes from supplementary tables. Genes are given as human symbols even where the study used another organism, and not in the table's order.

Genes (36): ALKBH3, ALKBH5, ALYREF, FTO, HNRNPA2B1, HNRNPC, IGF2BP1, IGF2BP2, IGF2BP3, METTL14, METTL3, METTL8, NAT10, NSUN2, PUS1, PUS7, RBM15, RBM15B, RBMX, SRSF2, TET1, TET2, TET3, TRDMT1, TRMT10C, TRMT6, TRMT61A, TRMT61B, VIRMA, WTAP, YTHDC1, YTHDC2, YTHDF1, YTHDF2, YTHDF3, ZC3H13
Column: 12935_2021_2124_MOESM1_ESM.docx-0-Genes; 12935_2021_2124_MOESM1_ESM.docx-0-Aliases
Caption: prognosis of patients, 36 modification regulators of mRNA were selected and analyzed (Additional file **1**)  Additional file 1: Table S1. The 36 modification regulators of mRNA

Paper: PMC8344148
